Paper: PMC2948929
Source: Rummagene, which extracts columns of genes from supplementary tables. Genes are given as human symbols even where the study used another organism, and not in the table's order.

Column: JBB2010-607084.nxml--Genes_proteins_associated_with_CVD_and_atherosclerosis
Caption: Several genomic studies have been developed on SLE PBMCs [73–79] (**Table 1**)  Genomic markers of CVD risk and atherosclerosis in SLE. Some examples of genes from each category are givenGeneGenes differentially expressed in PBMCs from SLE patientsIFN target genesIFIT1G1P3IFIT4PLSCR1G1P2IRF7THBS1FCGR1AUSP20MATKTNF and TNF receptor familiesTNFSF10TNFRSF10CFASChemokines and chemokine receptorsCCR7IL8RBCell surface activation antigensCD69Fc receptorsFCGR2AMetalloproteinasesMMP3MMP9DefensinsDEFA3Single nucleotide polymorphism (SNP) association scansTNFAIP3IRF5STAT4
Genes (23): IRF5, TNFSF10, CD69, ISG15, FCGR2A, TNFAIP3, STAT4, FCGR1A, USP20, FAS, CXCR2, IFI6, MMP9, CCR7, MATK, MMP3, THBS1, IFIT3, IRF7, PLSCR1, IFIT1, TNFRSF10C, DEFA3
